Paper: PMC3616706
Source: Rummagene, which extracts columns of genes from supplementary tables. Genes are given as human symbols even where the study used another organism, and not in the table's order.

Column: supp_gks1467_nar-01711-met-k-2012-File007.xls-Sheet1-Unnamed_1
Caption: Supplementary Data
Genes (171): ABCA1, ABCA4, ABCB1, ABCB11, ABCB4, ABCB5, ABCB6, ABCB7, ABCB8, ABCC1, ABCC10, ABCC12, ABCC2, ABCC3, ABCC4, ABCC5, ABCC6, ABCC8, ABCC9, ABCG1, ABCG2, ADH1A, ADH1B, ADH1C, ADH4, ADH5, ADH6, ADH7, AHR, ALDH4A1, ALDH5A1, ALDH6A1, ARNT, CEBPA, CEBPB, CYB5A, CYB5B, CYB5R3, CYP1A1, CYP1A2, CYP1B1, CYP2A13, CYP2A6, CYP2A7, CYP2B6, CYP2C19, CYP2C8, CYP2C9, CYP2D6, CYP2E1, CYP2F1, CYP2J2, CYP2S1, CYP3A4, CYP3A5, CYP4B1, CYP4F11, CYP4F2, CYP7A1, DPYD, EPHX1, EPHX2, FMO1, FMO2, FMO3, FMO4, FMO5, GPX7, GSR, GSTA1, GSTA2, GSTA3, GSTA4, GSTA5, GSTK1, GSTM1, GSTM2, GSTM3, GSTM4, GSTO1, GSTO2, GSTP1, GSTT1, GSTT2, HNF1A, HNF4A, JUN, NAT1, NAT2, NCOR1, NNMT, NR0B2, NR1H2, NR1H3, NR1H4, NR1I2, NR1I3, NR3C1, PNMT, POR, PPARA, PPARD, PPARG, RXRA, SLC10A1, SLC10A2, SLC13A1, SLC13A2, SLC13A3, SLC15A1, SLC15A2, SLC16A1, SLC19A1, SLC22A1, SLC22A10, SLC22A11, SLC22A13, SLC22A14, SLC22A15, SLC22A16, SLC22A17, SLC22A2, SLC22A3, SLC22A4, SLC22A5, SLC22A6, SLC22A7, SLC22A9, SLC27A1, SLC28A1, SLC28A2, SLC28A3, SLC29A1, SLC29A2, SLC2A4, SLC2A5, SLC5A6, SLC67A1, SLC6A6, SLC7A5, SLC7A8, SLCO1A2, SLCO1B1, SLCO1B3, SLCO1C1, SLCO2A1, SLCO2B1, SLCO3A1, SLCO4A1, SLCO4C1, SLCO5A1, SLCO6A1, SULT1A1, SULT1A3, SULT1B1, SULT1C2, SULT1E1, SULT2A1, SULT2B1, TAP1, TPMT, UGT1A1, UGT2A1, UGT2B10, UGT2B11, UGT2B15, UGT2B17, UGT2B28, UGT2B4, UGT2B7, VDR
